Paper: PMC7286498
Source: Rummagene, which extracts columns of genes from supplementary tables. Genes are given as human symbols even where the study used another organism, and not in the table's order.

Column: pone.0233900.s001.xlsx-Mapped_mutations-gene
Caption: 2.3 per case (Table 2). For full details of each mutation per patient, see **S1 Table**  (XLSX)  Click here for additional data file
Genes (10): KRAS, PIK3R1, ARID1A, CTNNB1, PPP2R1A, TP53, PTEN, POLE, PIK3CA, FBXW7
